Paper: PMC9986671 (part 4 of 57)
Source: Rummagene, which extracts columns of genes from supplementary tables. Genes are given as human symbols even where the study used another organism, and not in the table's order.

Column: 41598_2023_30892_MOESM3_ESM.xlsx-GSE5281-Unnamed_92
Caption: infection (Fig. 1a and Supplementary 1). Pathway Analysis of upregulated genes showed AGE-RAGE and p5**3**  Supplementary Information 3
Genes (51): ARPC2 ARRB1 ATP8A2 ATXN3 CDC123 CNPY2 CPAP CRCP CRLF3 DYNLL1 E2F2 ETV6 FBXO28 FBXO36 FUS KAT6B MSI2 NCAPD2 NEK7 NOP14 NOP16 NSA2 NUDT18 PDCD7 PHLPP1 PLOD3 PSMB5 PSMC5 RINT1 RPL10 RPS15A SARM1 SATB2 SHKBP1 SIGLEC1 SIRAL2 SLC7A1 SLMAP SMCR8 SMYD2 SQSTM1 SRCIN1 SZRD1 TAOK3 TBX3 TSEN2 UBE2G2 VAMP3 YRDC ZNF207 ZNF211

Column: 41598_2023_30892_MOESM3_ESM.xlsx-GSE5281-Unnamed_93
Caption: infection (Fig. 1a and Supplementary 1). Pathway Analysis of upregulated genes showed AGE-RAGE and p5**3**  Supplementary Information 3
Genes (52): APEX1 ATXN7 BRIX1 BZW2 CNPY3 CXCR4 DMTF1 DMXL2 DNAI7 EBAG9 FOXQ1 FRYL GGH GID4 IRF1 MORF4L2 MSH2 NACA NEK2 NEK7 NOC4L PAFAH1B1 PET117 PKN2 PLOD3 POLRMT PSMC1 RASL11B RESF1 RFXANK RORA RPL15 RPL18 SAMD8 SHKBP1 SIRT3 SLC20A2 SOD1 SON SRSF7 STYX TBL1X TMEM33 TOP1 TTC9C TXNDC9 WDR20 YPEL2 YPEL5 ZNF449 ZNF451 ZNF689

Column: 41598_2023_30892_MOESM3_ESM.xlsx-GSE5281-Unnamed_94
Caption: infection (Fig. 1a and Supplementary 1). Pathway Analysis of upregulated genes showed AGE-RAGE and p5**3**  Supplementary Information 3
Genes (52): ABCF2 BMP7 BZW1 CAPZB CCNDBP1 CINP CNTROB CYB561 DCTPP1 DDB2 ECHS1 ETNK1 EXOSC2 FBXO21 FBXO22 FBXO34 FBXW2 FGD4 FRY G3BP1 LAPTM4B LRCH3 LRRC58 MIB1 MRPS34 NOP14 NUDT18 PABPC1 PIAS2 PIM3 PKP4 PPARD PSMC3 RBM14-RBM4 RFXANK RPL18 RPS27L RUVBL1 SAV1 SLC27A1 SNX14 SP3 SRSF3 STYX TCOF1 TMEM167B TSR2 UBE2D2 WDR12 YPEL3 ZNF211 ZNF446

Column: 41598_2023_30892_MOESM3_ESM.xlsx-GSE5281-Unnamed_95
Caption: infection (Fig. 1a and Supplementary 1). Pathway Analysis of upregulated genes showed AGE-RAGE and p5**3**  Supplementary Information 3
Genes (50): AGRP CDH18 CDK6 CENPN CLPTM1L CNTROB DEDD DMTF1 EIF1AD ERC1 ERCC8 EXOC3 FAM204A FNTA GAPDH ISY1 KMT2A LAMP1 LIMS1 LIN37 MAP3K9 NAB1 NAE1 NCOR2 NEK1 NHP2 NOP16 OXNAD1 PEX13 PMPCA PSMB3 PSMC4 PURA RFXANK SH2B2 SIRAL1 SLC7A1 SLC8A1 SON SRSF10 SRSF4 TM9SF3 TMEM167A TRUB1 UBE2D2 UQCRQ UROD YPEL2 ZDHHC23 ZNF436

Column: 41598_2023_30892_MOESM3_ESM.xlsx-GSE5281-Unnamed_96
Caption: infection (Fig. 1a and Supplementary 1). Pathway Analysis of upregulated genes showed AGE-RAGE and p5**3**  Supplementary Information 3
Genes (50): ACAP2 AJUBA BCAT2 BOD1 BRPF1 CDH8 CSE1L CTNNB1 FAM204A FBXO34 GDNF HDDC2 IBA57 ITPKB LRCH3 LRCH4 MAP3K5 MAP3K7 MTCH2 MTX3 OAT PDCD6 PEX14 PIGM PKN2 PSMA7 PTAR1 PTEN RPL19 S100PBP SLC25A40 SMIM12 SNX17 SP1 SP3 SRRT SRSF3 SRSF5 TMEM106A TMEM168 TMEM65 TMEM68 TOM1 TSR2 TXNDC9 UAP1 YPEL5 ZNF441 ZNF446 ZNF668

Column: 41598_2023_30892_MOESM3_ESM.xlsx-GSE5281-Unnamed_97
Caption: infection (Fig. 1a and Supplementary 1). Pathway Analysis of upregulated genes showed AGE-RAGE and p5**3**  Supplementary Information 3
Genes (50): ADAM9 ALAS1 AP2M1 BCAS3 BOD1L1 BRIX1 CCNT2 CDC14A CIAPIN1 CPAP FNTA FOXO3 GATB GCNT2 GOLM2 GOT1 HDAC4 HPS5 HTT IRS2 ISY1 KAT2B LPIN2 LTN1 MPC2 MRPL57 MYLIP NEK2 NFE2L1 PET117 PEX16 PIGF PMPCA PPP1R8 RHEB SLC16A9 SLC27A4 SON SP4 SRSF10 SRSF3 SRSF6 TASOR TMCO1 TMEM165 TRIM56 YPEL3 YPEL5 ZNF440 ZNF444

Column: 41598_2023_30892_MOESM3_ESM.xlsx-GSE5281-Unnamed_98
Caption: infection (Fig. 1a and Supplementary 1). Pathway Analysis of upregulated genes showed AGE-RAGE and p5**3**  Supplementary Information 3
Genes (49): AAGAB AFTPH BNIP3L CCNT2 CLPTM1L CRB3 CRCP EXOC1 FBXO32 FUS GATB GGA2 GOLIM4 HIPK2 KMT2E KPNB1 KRCC1 KSR1 LAMTOR5 LTN1 MAP3K6 MAP3K7 MAP3K9 MICALL2 MPC2 NENF NFAT5 NOC4L NXT1 PMS1 RBM39 RMND1 RPS15A SHKBP1 SP1 SPATA2 SRSF7 STYXL1 TMEM11 TNR TRMT1 UBE2E3 UHRF1 UROD ZBTB20 ZKSCAN4 ZNF449 ZNF585A ZNF688

Column: 41598_2023_30892_MOESM3_ESM.xlsx-GSE5281-Unnamed_99
Caption: infection (Fig. 1a and Supplementary 1). Pathway Analysis of upregulated genes showed AGE-RAGE and p5**3**  Supplementary Information 3
Genes (51): ACAT2 AGTPBP1 AP2S1 BNIP3L CCNT1 CDC73 CDKL5 CHP1 EEF2 FBXO22 FBXO45 FOXP1 GET3 GPR68 GTF2A2 HMGN2 HNRNPA3 HSP90AB1 KMT2D KPNA2 LRCH4 LRRC58 MAP3K7 MAP4K4 MBD3 MIEF1 MKRN1 NFATC2IP PECR PGRMC2 PIM1 PKP4 PPP1R2 PPWD1 PSMA3 PSMC5 RPA2 SLC38A2 SLMAP SNAP23 SON SP4 SRSF1 SRSF8 STK11 STX7 TUBB4B VPS13D WDR27 ZBTB20 ZNF451

Column: 41598_2023_30892_MOESM3_ESM.xlsx-GSE5281-Unnamed_100
Caption: infection (Fig. 1a and Supplementary 1). Pathway Analysis of upregulated genes showed AGE-RAGE and p5**3**  Supplementary Information 3
Genes (47): ACAP2 AP2B1 AP2M1 ARNT CDC25A CNIH3 COX4I1 CUX1 DR1 EIF4ENIF1 ETFA EXOC3L1 FBH1 FBXW7 GATAD2A GGA1 HEATR5A HSP90B1 INO80D KHDRBS1 KIAA1549 KMT2E LAPTM4B LENG8 LRCH3 MAP3K8 MTCH1 MTPAP NACA NEK2 NHERF1 POFUT1 PPM1L PPP1R16B RPL14 SAMD1 SERBP1 SLC25A46 SNRPA SNX18 SP3 STAT3 STK11 TASOR2 TRMT10C UBE2D2 ZSWIM3

Column: 41598_2023_30892_MOESM3_ESM.xlsx-GSE5281-Unnamed_101
Caption: infection (Fig. 1a and Supplementary 1). Pathway Analysis of upregulated genes showed AGE-RAGE and p5**3**  Supplementary Information 3
Genes (46): BCLAF1 BYSL CCNG2 CDC73 CDKN2A CISH DDI2 E4F1 EIF1AD EIF1AX FNTA GSK3B GTF2H3 KMT2C KPNA1 KPNB1 LRCH4 MAF MAGI1 MAX MLLT6 MTCH1 MTCH2 NOP16 ODC1 PIM3 PIN4 PNISR PSMA2 PTEN RBX1 RNF138 RPL15 RUVBL2 SF3B5 SLA SLC16A1 SPDL1 SPTB TAOK3 TOM1 UNK UQCRB USP9X ZNF444 ZNF688

Column: 41598_2023_30892_MOESM3_ESM.xlsx-GSE5281-Unnamed_102
Caption: infection (Fig. 1a and Supplementary 1). Pathway Analysis of upregulated genes showed AGE-RAGE and p5**3**  Supplementary Information 3
Genes (47): ACP1 AP4M1 API5 ARL3 ATP10A BMPR2 CCNT1 CNPY3 CRCP DDOST DRAM1 EXOSC10 FIG4 FRMD3 FRY GET3 GLYR1 HSP90B1 IK IREB2 ITGAV MAP3K7 MED31 MTPAP NADK2 NDE1 NOP10 NUDT18 PELI1 PIAS4 PSMB5 PTGES3 RNMT RUVBL1 SERBP1 SF3B1 SIRAL2 SOCS7 STK16 STX7 TLE3 TMEM18 TTLL1 UFD1 USP9X VPS33A ZNF211

Column: 41598_2023_30892_MOESM3_ESM.xlsx-GSE5281-Unnamed_103
Caption: infection (Fig. 1a and Supplementary 1). Pathway Analysis of upregulated genes showed AGE-RAGE and p5**3**  Supplementary Information 3
Genes (48): AKAP6 ANKRD44 AREL1 BYSL CASD1 CIP2A CNPY3 EIF1AX EIF4ENIF1 EIF5B ETFA FBXO45 FBXW2 G3BP1 GOT2 HSF2 ITGAV KPNA4 LYRM7 MAZ MBD1 MIPEP MNAT1 MYLIP NR2E1 OLFM3 ONECUT2 OSBP PLIN3 PSMB2 PSMC5 RANBP9 RPL19 RPS15A SF3B6 SNAP29 SUMO3 SYF2 TMEM120B TMEM167B TSR2 TXLNB U2AF2 UBE2E1 ZBTB24 ZNF441 ZNF446 ZNF791

Column: 41598_2023_30892_MOESM3_ESM.xlsx-GSE5281-Unnamed_104
Caption: infection (Fig. 1a and Supplementary 1). Pathway Analysis of upregulated genes showed AGE-RAGE and p5**3**  Supplementary Information 3
Genes (48): ACTR2 APAF1 ARL2 BMP2K CASD1 CDC25C CIP2A DMTF1 DR1 EIF4EBP1 EIF5A ETFB FRMD8 GGA3 GRAMD1A HS1BP3 ITGAV KMT2C MAF MAP3K7 MAP3K8 MLLT3 NKTR OLFM4 PDCD6 PGK1 PNPLA4 PPWD1 PSMB1 PSMC4 RMND1 SEC23IP SEMA6D SESN3 STAT3 SULF1 THNSL1 TLE3 TMEM167A TOM1 TRIM46 TSR1 URM1 USP8 VPS33A ZBTB11 ZNF451 ZNF653

Column: 41598_2023_30892_MOESM3_ESM.xlsx-GSE5281-Unnamed_105
Caption: infection (Fig. 1a and Supplementary 1). Pathway Analysis of upregulated genes showed AGE-RAGE and p5**3**  Supplementary Information 3
Genes (48): AGTPBP1 AP4M1 APEX2 APTX AREL1 BRIX1 CAPZA1 CDC25C CDKL3 CSNK1A1 DHPS HDGF LCOR MAGI3 ME2 MLLT6 MSH3 MYT1 NFATC2IP OGT PDCD6 PGD PIM3 POLRMT PSMB2 PTEN RABAC1 RBM17 RNASET2 RPL10 SESN2 SIRAL1 SMIM14 SMYD2 SNX17 SRSF3 STK16 STYX TBL1X THADA TMEM39A TSR3 UBE2D3 UBFD1 UBQLN1 UTRN ZC3HC1 ZKSCAN2

Column: 41598_2023_30892_MOESM3_ESM.xlsx-GSE5281-Unnamed_106
Caption: infection (Fig. 1a and Supplementary 1). Pathway Analysis of upregulated genes showed AGE-RAGE and p5**3**  Supplementary Information 3
Genes (47): ACAT2 ANKMY2 ANKRD46 AP4S1 APEX1 ATP5F1A ATRNL1 ATXN3 CCNT2 CDC25A CTDNEP1 DTD1 ECE1 EIF5B EMX2 FAM13A FBXO11 GFPT1 HSPA14 LTN1 LYRM1 MEF2D MICOS10 MSL1 NFATC2IP NFE2L2 NPAS4 PIAS1 PIM3 SEC22C SLC25A42 SLC9D1 SPG11 SQSTM1 TASOR2 TRIM47 TRIP13 TSR1 TUBGCP3 USP2 UTRN VPS13B ZKSCAN2 ZKSCAN5 ZNF436 ZNF444 ZNF449

Column: 41598_2023_30892_MOESM3_ESM.xlsx-GSE5281-Unnamed_107
Caption: infection (Fig. 1a and Supplementary 1). Pathway Analysis of upregulated genes showed AGE-RAGE and p5**3**  Supplementary Information 3
Genes (49): ABLIM1 AP2M1 BCAP31 CCNDBP1 CDC25A CDKL1 CLPTM1 CNPY2 DMTF1 E2F2 EBAG9 ERF ERP29 ETFA GOLIM4 GRIA2 HNRNPDL IPMK KIDINS220 MAP3K9 MIPEP MNAT1 NCK1 NFATC2IP NUDT21 OLFM1 PDCD6 PIM1 PIPOX PLOD3 PPM1L RABGGTB SERBP1 SIRAL1 SLC25A42 SMYD3 SON SPATA7 SPC24 SPDL1 SPSB2 SRSF11 SRSF5 TGIF2 TIMM13 TOP1 VPS13C ZKSCAN4 ZKSCAN5

Column: 41598_2023_30892_MOESM3_ESM.xlsx-GSE5281-Unnamed_108
Caption: infection (Fig. 1a and Supplementary 1). Pathway Analysis of upregulated genes showed AGE-RAGE and p5**3**  Supplementary Information 3
Genes (45): ACLY ACTR3 ADCYAP1 ANKRD54 APEH ARPC2 ATRN BCAS3 CCDC6 CDKL3 CUX2 DPAGT1 E2F5 ETFB FBH1 FBXO11 FRMD4A HSPA13 KHDRBS3 KPNA4 LAPTM4B LRP4 MAP3K9 MBD6 NFIA NPAS4 NXT1 OGT OVCA2 PPP1R12A PRDM4 SLC38A2 SNX17 SPATA2 SRM SRSF3 SRSF6 TASOR TMEM120A TTC9C VPS13A VPS33B YTHDF1 ZKSCAN1 ZNF689

Column: 41598_2023_30892_MOESM3_ESM.xlsx-GSE5281-Unnamed_109
Caption: infection (Fig. 1a and Supplementary 1). Pathway Analysis of upregulated genes showed AGE-RAGE and p5**3**  Supplementary Information 3
Genes (47): ACTR8 ANAPC5 B3GALT6 BNIP3L BZW2 CHD1L CNPY3 E2F2 ECE2 EFEMP2 FAM204A FTO GSTA4 HEMK2 HIPK1 HUNK IP6K2 KMT2A KMT2D MAP3K8 MDH1 MSH2 NFE2L2 NPAS4 NUMA1 OLFM3 PSMB6 RBBP6 RICTOR SLC16A1 SLMAP SMIM14 SP4 SRSF4 SRSF5 TMBIM4 TMEM167B TNFRSF11B TRIM44 TSR1 VPS13C VPS26C WDR24 ZNF200 ZNF420 ZNF688 ZNRF1

Column: 41598_2023_30892_MOESM3_ESM.xlsx-GSE5281-Unnamed_110
Caption: infection (Fig. 1a and Supplementary 1). Pathway Analysis of upregulated genes showed AGE-RAGE and p5**3**  Supplementary Information 3
Genes (49): AGA AKAP8L ARPC4 BICD2 BNIP3L CCDC167 CCDC85B CDC73 CNBP DMTF1 EBAG9 EIF5B FBLIM1 FNTA FYN GAPDH GGA2 HPS5 IPO7 ISY1 KDSR KMT2D LRPPRC MAP3K6 MAPKAPK3 MCRS1 MSX1 NFIB NOP16 NRBP1 OLIG2 POLRMT PSMB4 RABGGTB RNASET2 SLC9A7 SMYD5 SNRNP200 SPATA6 SPPL2B SRRD SRSF3 SRSF5 SRSF7 UBE2E1 UROD USP9X ZNF414 ZNF446

Column: 41598_2023_30892_MOESM3_ESM.xlsx-GSE5281-Unnamed_111
Caption: infection (Fig. 1a and Supplementary 1). Pathway Analysis of upregulated genes showed AGE-RAGE and p5**3**  Supplementary Information 3
Genes (48): AAGAB ACTR2 AP4M1 API5 APIP ARL3 ATAD2 CARF CCDC6 CORO2A CRCP CREM DHPS FBH1 FBXO38 FEM1C HSP90AB1 JAZF1 KIAA0232 KPNB1 LRRC8B MARF1 MFNG MTX3 NARF NFATC2IP OSBP PCCB PKP4 PRP4K RAB6A RBX1 RPS15A SCAF4 SNAP47 SOCS3 SRSF3 SRSF4 SRSF6 SRSF7 STK17B TSN UQCRB ZNF346 ZNF442 ZNF444 ZNF566 ZNF655

Column: 41598_2023_30892_MOESM3_ESM.xlsx-GSE5281-Unnamed_112
Caption: infection (Fig. 1a and Supplementary 1). Pathway Analysis of upregulated genes showed AGE-RAGE and p5**3**  Supplementary Information 3
Genes (48): AP2M1 ARL8B ATXN7 BCAS3 BOD1L1 CCDC85B CNPY3 CSNK1G2 CYB5B DRAM2 EEF2 ETV6 FBXO36 GPR85 IP6K2 IRAG2 IREB2 KCNJ6 MAPKAPK2 NECAP2 NIT1 NUDT18 PCYOX1L PTAR1 RABGGTB RINT1 RLIM RMND1 RPP30 SH3GLB1 SKI SMIM13 SNAP29 SNRPE SP3 SRSF4 SRSF6 SRSF7 STAT3 STX8 TCOF1 TENT5A TXNL4A UBE2D4 UBN2 ZNF207 ZNF345 ZNF436

Column: 41598_2023_30892_MOESM3_ESM.xlsx-GSE5281-Unnamed_113
Caption: infection (Fig. 1a and Supplementary 1). Pathway Analysis of upregulated genes showed AGE-RAGE and p5**3**  Supplementary Information 3
Genes (47): ACAP2 ARFGAP1 ARL1 ARL4C BTN2A2 CENPE CIRSR CREM DHPS E2F5 ETFB GLIS3 GTF2H1 HSP90AA1 IL6ST INSIG1 KMT2E KPNA2 LAMTOR2 LRCH3 LRCH4 NDUFA13 PHKG2 PPP1R14C PPP1R16B PSMB1 PSMB3 QKI RAD54L2 RESF1 RFXANK RPH3AL SLC38A9 SMIM12 SNRPC SRSF10 SRSF5 SRSF8 STX7 TMEM167B TNIK TOM1 TOP1 WBP1L XTBD1 ZNF200 ZNF76

Column: 41598_2023_30892_MOESM3_ESM.xlsx-GSE5281-Unnamed_114
Caption: infection (Fig. 1a and Supplementary 1). Pathway Analysis of upregulated genes showed AGE-RAGE and p5**3**  Supplementary Information 3
Genes (49): ABITRAM AK2 ARL4D CDC73 CREB1 CRLF3 CSE1L DGKI EIF5A FEM1B FTO GATAD2A GLYR1 GOT1 HNRNPA3 HPS5 HSP90AB1 KPNA3 LRCH3 LRRC59 LYRM1 MAP3K1 MSL3 NGRN NIT1 NKTR NPTXR PCDH7 PIAS1 PIAS4 PLOD3 PMPCB POLRMT PPP1R12A RBM14-RBM4 RPL15 SMYD3 SNAP47 SON SRSF6 TMEM67 TNFRSF11B TRIM37 UBALD1 UBFD1 WWC2 WWP2 ZNF444 ZNF446

Column: 41598_2023_30892_MOESM3_ESM.xlsx-GSE5281-Unnamed_115
Caption: infection (Fig. 1a and Supplementary 1). Pathway Analysis of upregulated genes showed AGE-RAGE and p5**3**  Supplementary Information 3
Genes (49): ALS2 ARL4D BANF1 BTN2A1 BYSL CANT1 CDC25A CDC5L CNPY2 COX4I1 EIF5B FEM1B GOLIM4 GRIA1 HNRNPAB IP6K3 KMT2E KPNB1 LRRC58 MAP3K7 MCFD2 MOB4 MRPL3 MYO9A OSBPL1A PAIP2 PCCA RFWD3 RINT1 RLF SH2D5 SLC38A1 SOCS3 SPATA2 SRSF7 SRSF8 STAT1 SUMO1 TNFRSF1B TRIM32 TXNDC9 UBE2D1 UBE3B UBR4 UQCRQ USP1 YPEL3 ZNF341 ZNF436

Column: 41598_2023_30892_MOESM3_ESM.xlsx-GSE5281-Unnamed_116
Caption: infection (Fig. 1a and Supplementary 1). Pathway Analysis of upregulated genes showed AGE-RAGE and p5**3**  Supplementary Information 3
Genes (49): ABHD2 ACAP2 ARL3 ARL8B BAGE BCAS3 CDKL3 CENPE CNPY3 DDI2 ETF1 FBXO34 GRIA4 HM13 HMGN5 HNRNPAB IL6ST JKAMP KIAA0232 KMT2D KPNA1 LEO1 LRRC4C MDH2 MRPL1 MTCH1 MYO19 NRF1 ORC4 OSBP2 PCCA PLCL2 PMS1 POLRMT PPP6R3 RAD23B RBX1 RMND1 RNF146 SLC25A46 SP3 TENT4A TSEN2 UAP1 UNC79 UNKL YARS2 YRDC ZNF430

Column: 41598_2023_30892_MOESM3_ESM.xlsx-GSE5281-Unnamed_117
Caption: infection (Fig. 1a and Supplementary 1). Pathway Analysis of upregulated genes showed AGE-RAGE and p5**3**  Supplementary Information 3
Genes (47): ACAP2 ACP2 ACTR3 ANKRD13B ANKRD54 ARPC2 BCL2L13 BCL2L14 BNIP3L CENPU COMMD10 COPS3 DDOST FAM204A FBXO11 FBXO45 FBXW4 FTSJ1 GAPDH HNRNPDL INSIG2 IREB2 KANK3 KHDRBS3 KMT2E LRCH4 MAPKAPK2 MYO19 NECAP2 NR6A1 NUDT21 NUP50 PCCB PTEN RHOBTB3 RLIM RPS7 RUVBL1 SALL1 SNAP29 SRSF1 STAT3 STYK1 TRIM33 TTC39A ZBTB10 ZGPAT

Column: 41598_2023_30892_MOESM3_ESM.xlsx-GSE5281-Unnamed_118
Caption: infection (Fig. 1a and Supplementary 1). Pathway Analysis of upregulated genes showed AGE-RAGE and p5**3**  Supplementary Information 3
Genes (50): ATG101 ATRAID ATRN BMPER CAPN8 CDC25A CENPN CENPW CEP290 DGCR2 DHPS EFR3B EIF1AX EVL FBH1 FKBPL FLNA FOXO6 GSTT1 HM13 INO80D KCNF1 KMT2D LENG8 LIN7C MNAT1 MSH2 MSI2 NAGK NBR1 PIAS2 PIAS4 RASAL2 RFESD SLC16A6 SLC25A38 SMIM13 SPG11 SRSF4 STAT3 TFCP2 THADA TNFRSF10B TRIM59 TTLL5 UBR4 UQCRQ VPS26C WDR12 ZNF430

Column: 41598_2023_30892_MOESM3_ESM.xlsx-GSE5281-Unnamed_119
Caption: infection (Fig. 1a and Supplementary 1). Pathway Analysis of upregulated genes showed AGE-RAGE and p5**3**  Supplementary Information 3
Genes (49): AGA AK3 AP4M1 ARPC3 BAG4 BMP2K BNIP3L CCNYL1 CERS6 CERT1 EIF5A EIF5B ETF1 FBXO45 FBXW7 FOXO1 FOXO3 FTSJ3 GSTZ1 HSP90AA1 ICAM5 INO80D KLF4 LRCH3 LRRC59 NACC1 NEK7 PEF1 PSMC3 QKI RPS6 SAT1 SESN3 SLC25A37 SLC25A40 SMIM19 SON SPATA2 SPATA7 SRSF1 SRSF4 TMCO1 TOP1 TRMT10C TTC21A U2AF1 UBE2D2 UQCRB XTBD1

Column: 41598_2023_30892_MOESM3_ESM.xlsx-GSE5281-Unnamed_120
Caption: infection (Fig. 1a and Supplementary 1). Pathway Analysis of upregulated genes showed AGE-RAGE and p5**3**  Supplementary Information 3
Genes (50): ACLY APIP ATP11A ATXN1 BZW2 CDC42 CHCHD2 CNOT1 CRLF3 DCTPP1 DMTF1 EIF1AD EIF3L ETF1 GTF3A HMBOX1 HSP90AA1 HSP90B1 IKZF3 IREB2 KMT2A LRCH1 LRRC56 MCPH1 MED30 MRPL2 MYO1C NACA NRF1 PINK1 PMPCA PSMC4 SESN2 SKIL SLC38A1 SMIM13 SMIM15 STK38 STX8 TFIP11 TIMMDC1 TM7SF2 TMEM11 U2AF1 U2SURP UQCRB VPS13C ZBED11 ZNF678 ZSWIM7

Column: 41598_2023_30892_MOESM3_ESM.xlsx-GSE5281-Unnamed_121
Caption: infection (Fig. 1a and Supplementary 1). Pathway Analysis of upregulated genes showed AGE-RAGE and p5**3**  Supplementary Information 3
Genes (45): APAF1 ASXL1 BZW1 CIP2A DHPS ETNK1 FGGY GAPDH GOT1 HNRNPDL KCNK1 KMT2C KRCC1 LY96 MFNG MORF4L1 MTHFSD MYO1C NRXN2 PDCD2 PDE8A PEF1 PET100 PIM3 PLPBP PPP1R12A PPP1R13L PTEN RABGGTB RCBTB2 RHEB SAMD1 SLC25A4 SLC39A9 SMYD5 SP3 SP4 TAOK1 TIA1 VPS13A VPS33A YPEL5 ZKSCAN5 ZNF419 ZNF436

Column: 41598_2023_30892_MOESM3_ESM.xlsx-GSE5281-Unnamed_122
Caption: infection (Fig. 1a and Supplementary 1). Pathway Analysis of upregulated genes showed AGE-RAGE and p5**3**  Supplementary Information 3
Genes (48): ACAT2 ATAD2 BCAT2 BMP2K BOD1L1 CNPY2 CNPY3 CPD DMXL2 EIF3A EIF4ENIF1 FAM81A FBXO4 FOXO3 FUS G3BP2 GTF2F1 HNRNPDL ICAM2 IL6ST ILF3 IREB2 MDM2 MED30 MPC2 MSL1 MTCH2 MTPAP PKP4 PPWD1 RAD23A RAD23B RBPMS REST RNASET2 SERBP1 SLC25A53 SLC38A2 SLC3A2 SMCHD1 SMIM20 SP3 SRRD SRSF10 STK35 SUMO3 TRIM33 U2AF2

Column: 41598_2023_30892_MOESM3_ESM.xlsx-GSE5281-Unnamed_123
Caption: infection (Fig. 1a and Supplementary 1). Pathway Analysis of upregulated genes showed AGE-RAGE and p5**3**  Supplementary Information 3
Genes (48): ACO1 ACO2 ARL16 ATRX BCAT2 BRIX1 BTBD3 CFL1 CNOT3 CNPY3 DLL1 EIF2B4 EIF4EBP2 ETF1 ETFA FBXO45 FBXW2 FTO G3BP1 GNPDA1 GTF2H3 IGSF21 IREB2 KPNA3 KRIT1 LDLRAD3 LYRM7 MAP2K4 MED30 MTFR1L NUCLEOLIN PHKB RABGGTB SLC25A19 SLC39A9 SNAP29 SRSF5 SRSF7 SYF2 TIMMDC1 TMEM120A TRIM33 TRIM46 TUG1 UBE2D3 UHRF1 ZNF207 ZNF416

Column: 41598_2023_30892_MOESM3_ESM.xlsx-GSE5281-Unnamed_124
Caption: infection (Fig. 1a and Supplementary 1). Pathway Analysis of upregulated genes showed AGE-RAGE and p5**3**  Supplementary Information 3
Genes (46): ABI1 AJUBA ARPC2 ARPC4 ATG101 BMP2K BNIP3L CSNK1A1 DBF4 DCTPP1 DMTF1 ECE2 ECH1 ELP5 G3BP1 IL6ST JADE2 KMT2D LIN7C MIPEP MOBP MPC1 MRTO4 MSL3 NIT2 NUDT1 NUDT3 PDCL PGD PGK1 PIAS2 PLXNA2 RAB20 SESN2 SLC38A1 SLC38A2 SLCO3A1 SMCR8 SPG11 SRD5A3 SRSF1 UBQLN1 ZDHHC7 ZKSCAN5 ZNF451 ZNF689

Column: 41598_2023_30892_MOESM3_ESM.xlsx-GSE5281-Unnamed_125
Caption: infection (Fig. 1a and Supplementary 1). Pathway Analysis of upregulated genes showed AGE-RAGE and p5**3**  Supplementary Information 3
Genes (49): ANAPC7 ATAD2 BCAS3 BICD1 CCNT2 CFDP1 CIAPIN1 CNTNAP2 CNTROB DLC1 EIF4E ERBB3 FTSJ3 G3BP1 HSP90B1 ICAM5 IKZF5 KDM2B KPNB1 LENG8 MDN1 NHP2 NRF1 NUDT19 NUDT4 PBXIP1 PGK1 PIAS4 PTPRE RNASEH2A SIRAL1 SLC25A11 SLC25A15 SMYD2 SNRNP200 SP3 SRSF4 STK38 TMEM60 TOMM20 TOP1 TPP2 TRIM59 UBQLN4 ZBTB11 ZKSCAN1 ZKSCAN5 ZNF207 ZNF652

Column: 41598_2023_30892_MOESM3_ESM.xlsx-GSE5281-Unnamed_126
Caption: infection (Fig. 1a and Supplementary 1). Pathway Analysis of upregulated genes showed AGE-RAGE and p5**3**  Supplementary Information 3
Genes (48): ACO2 ANKRD13C AP4M1 API5 ARCN1 BCAR3 BRIX1 CCNT1 CDC42 COMMD10 DCTPP1 EIF1AD EIF1AX EIF4B FBXO46 GATC HAX1 HERC4 IKZF1 IP6K2 KANK3 KPNB1 LAMP1 MOB4 NOP14 NPTX1 PNISR PRPF6 RAB29 RASGRF1 RBX1 SEC22B SLC16A6 SLC25A14 SNAP47 SOAT1 SRGAP3 SRSF6 TPP1 TRIM28 TXNDC9 TXNL1 U2AF1 UBE2E3 YEATS2 ZNF217 ZNF436 ZNF668

Column: 41598_2023_30892_MOESM3_ESM.xlsx-GSE5281-Unnamed_127
Caption: infection (Fig. 1a and Supplementary 1). Pathway Analysis of upregulated genes showed AGE-RAGE and p5**3**  Supplementary Information 3
Genes (49): ACAP2 ARID5B ARL5B BOD1 BYSL CANT1 CCNT1 CDK6 CIP2A CLPTM1L CNOT2 COPS8 CSE1L DHPS EIF4EBP2 EME2 ETFA FBXO4 HERC1 HNRNPUL2 KIAA0232 LDLRAD4 LIN7C LRRC4C LY6E MAX MCFD2 NF2 NOP16 ODF2 PRPS1 SAMD4B SLC25A40 SMIM20 SMYD3 SNRPA SPOCK1 SRM SRSF5 SSBP2 SYF2 TNFRSF21 TP53INP1 TRIM13 TSC1 UBALD1 ZKSCAN5 ZNF205 ZNF430

Column: 41598_2023_30892_MOESM3_ESM.xlsx-GSE5281-Unnamed_128
Caption: infection (Fig. 1a and Supplementary 1). Pathway Analysis of upregulated genes showed AGE-RAGE and p5**3**  Supplementary Information 3
Genes (46): ACTB ARHGDIA ARL8B BABAM2 BCAT2 BOD1 BUB3 CDK5 CHMP4B CIRSR CIZ1 CNPY3 E2F2 FBXO46 HACL1 HM13 HNRNPDL HPS4 ITGB2 KMT2E KPNB1 LRCH4 MAP3K8 MORN1 MTHFSD MYCN NIT1 NPTX2 RAB6A SDHC SFT2D3 SLC25A5 SNRPD1 SRSF3 SRSF8 TADA3 TMEM120A TNFSF13B TRIM14 TRIM24 TTC9C UBE2D2 UHRF1 VPS37C YY1 ZBTB17

Column: 41598_2023_30892_MOESM3_ESM.xlsx-GSE5281-Unnamed_129
Caption: infection (Fig. 1a and Supplementary 1). Pathway Analysis of upregulated genes showed AGE-RAGE and p5**3**  Supplementary Information 3
Genes (47): ANAPC5 AP4S1 APIP ARL8B BCAT2 BCL6 CLCC1 CNNM3 DBF4 DHPS DRAM1 EPC1 FBXO34 FBXO38 FEM1C FTSJ1 G3BP1 GOLM2 GTF3C3 KCNQ5 KMT2E LIN7B MACROD1 NEK7 NOP10 NUDT21 NUDT3 PIEZO1 PIM3 PPIH RMND1 RNF146 RNF187 SLC38A2 SMYD5 SPR SRSF1 STK11 SUPT7L TBL1XR1 TRIM37 TSPAN31 TXNL1 ZBTB10 ZKSCAN4 ZNF423 ZNF652

Column: 41598_2023_30892_MOESM3_ESM.xlsx-GSE5281-Unnamed_130
Caption: infection (Fig. 1a and Supplementary 1). Pathway Analysis of upregulated genes showed AGE-RAGE and p5**3**  Supplementary Information 3
Genes (47): ANKRD13A ARL8B ARPC4 BMP2K BRIX1 CAPZB CCDC92 CDC5L CNOT1 CPB1 EIF4G1 ETFRF1 FBXO36 FBXW2 FIG4 G3BP2 HERC1 HPS5 HSP90B1 INSIG1 KCNJ2 KLHL41 LRRC4C LRRC56 MLLT6 MYO10 NDUFB7 NEK2 NUMA1 OSBP PIK3CB PIM2 POMT1 SKIL SNRPD3 SNRPF SON TIMELESS TMEM63A TRIM33 U2AF1 UFD1 VPS13B ZBTB48 ZKSCAN1 ZNF430 ZNF622

Column: 41598_2023_30892_MOESM3_ESM.xlsx-GSE5281-Unnamed_131
Caption: infection (Fig. 1a and Supplementary 1). Pathway Analysis of upregulated genes showed AGE-RAGE and p5**3**  Supplementary Information 3
Genes (48): ATP6V1G1 BFSP1 BRPF3 CCDC85B CDC42 CEP164 CNBP CREM DHX9 EEF1A1 ERC2 EXOG FBXW4 GSTT2 HMGN2 HPS5 HSD17B12 IL6ST ISY1 KHDRBS2 KMT2D KMT2E LRRC8B MIPEP MTFR1L NAE1 PEG10 PLXNA4 PSMC2 PTER RABGGTB RCHY1 RFWD3 RPL10A SIRAL1 SLC38A9 SMCR8 SNAP23 SRD5A1 SRM SRSF6 STK16 TUBGCP5 TXNL4A TXNRD1 YRDC ZKSCAN2 ZNF419

Column: 41598_2023_30892_MOESM3_ESM.xlsx-GSE5281-Unnamed_132
Caption: infection (Fig. 1a and Supplementary 1). Pathway Analysis of upregulated genes showed AGE-RAGE and p5**3**  Supplementary Information 3
Genes (48): ABI1 ACLY ALG5 AMD1 API5 ARPC2 BOC BOD1L1 BRIX1 BZW1 CEP290 CIRBP DIDO1 E2F5 EEF2 FOXRED1 GAPDH GOT2 GSTZ1 HEMK2 HNRNPA0 IKZF5 IP6K2 KPNA2 LRRC58 MDM4 MDN1 MORF4L1 MYCBP2 NEMF NPTXR NUDT19 PCDH8 PEF1 PTEN RMND1 SH2D5 SLC12A7 SOCS3 SON SP1 SUPT16H TARS1 TRIM41 TXNL1 ZNF420 ZNRF1 ZNRF3

Column: 41598_2023_30892_MOESM3_ESM.xlsx-GSE5281-Unnamed_133
Caption: infection (Fig. 1a and Supplementary 1). Pathway Analysis of upregulated genes showed AGE-RAGE and p5**3**  Supplementary Information 3
Genes (47): ARPC3 ATG101 ATP9B BDNF BRK1 CCDC85C CDC73 CNOT8 CSNK1E ECE2 FBXO32 FEM1B GGCT HSPBP1 IREB2 KCNF1 KHDRBS1 KIAA0232 MAZ MRTO4 NFATC2IP NOAZFP NOP14 NOP16 OXA1L PCCB PINK1 PPP1R12A PPP1R14B PPP6R3 PPWD1 RAF1 RLIM RNFT2 RSAD2 SH3GLB2 SOD1 SP4 SRR TPRA1 TRIM24 UQCRQ USP7 UTRN YY1 ZBTB1 ZKSCAN5

Column: 41598_2023_30892_MOESM3_ESM.xlsx-GSE5281-Unnamed_134
Caption: infection (Fig. 1a and Supplementary 1). Pathway Analysis of upregulated genes showed AGE-RAGE and p5**3**  Supplementary Information 3
Genes (45): AJUBA AP4M1 CCDC85B COXFA4 DGAT2 DRAM1 EFR3B EIF4B ETF1 ETFA FBXO46 FUS GIN1 GRID1 ITGB8 KDSR LAMP1 LAMTOR3 MAPKAPK5 MAU2 MAX MDM2 METTL13 MFSD11 MGA NAGK NEK1 NOP16 NSMCE2 ORC5 OXNAD1 PBXIP1 PINK1 RFXANK SLC25A29 SNRNP200 SP1 SP3 TMEM132B TPM4 UBFD1 WRAP53 ZNF419 ZNF664 ZNF768

Column: 41598_2023_30892_MOESM3_ESM.xlsx-GSE5281-Unnamed_135
Caption: infection (Fig. 1a and Supplementary 1). Pathway Analysis of upregulated genes showed AGE-RAGE and p5**3**  Supplementary Information 3
Genes (46): ACTR3B AGTPBP1 ANAPC5 ARL3 ARL5B ATXN3 BOD1 CSNK1G1 CYRIB EIF1AD EIF1AX ESRRG FNTA FOXJ3 FOXO3 GSTZ1 KCTD18 KHNYN LRCH4 LYSMD1 MAP3K7 NENF NFE2L2 NOP14 NSMCE1 PPP6R3 QKI RCHY1 SLC12A4 SLC25A28 SLC38A2 SMCR8 SP1 SP3 SUB1 SUCLA2 TMEM167B TMEM170A TMEM18 TSSK6 U2AF2 UPP1 UROS VPS13A WEE1 ZNF416

Column: 41598_2023_30892_MOESM3_ESM.xlsx-GSE5281-Unnamed_136
Caption: infection (Fig. 1a and Supplementary 1). Pathway Analysis of upregulated genes showed AGE-RAGE and p5**3**  Supplementary Information 3
Genes (45): ACO2 ACP2 ANK1 AP2M1 ARL2 ATP6V1A CCDC85B CD276 DNM1L DYRK1A EIF1B EIF3K EIF4H FBXO34 FBXO38 FOXO1 HLTF ITGB1 KCTD13 KLF5 LRP8 LYSMD3 MAGI3 MCM3AP MED30 MRPL1 MYD88 NOP16 OGT PIN1 PTPRD RTN1 SLC39A9 SP4 SRSF6 TMED10 TMEM167A TNFRSF1A TP53 TRIM35 TRIM41 VPS26C WDR7 ZBTB24 ZNF526

Column: 41598_2023_30892_MOESM3_ESM.xlsx-GSE5281-Unnamed_137
Caption: infection (Fig. 1a and Supplementary 1). Pathway Analysis of upregulated genes showed AGE-RAGE and p5**3**  Supplementary Information 3
Genes (42): ACTR2 CALCOCO2 CCDC85C CELF2 COA6 CRISPLD2 EIF3L EIF4EBP1 FUS GPKOW HMG20B HPS4 KIAA0232 KRIT1 LRCH4 MDM4 MPC2 NEK8 NEU1 NFE2L2 OPA1 PDCD2 PEF1 PGK1 PIAS2 PIAS4 PIK3CA RBM8A SAT1 SIRAL2 SMIM12 SRSF7 TMED10 TMEM18 TOP1 TRAPPC9 UBFD1 UBQLN1 ZBTB1 ZBTB40 ZC3HC1 ZNF417

Column: 41598_2023_30892_MOESM3_ESM.xlsx-GSE5281-Unnamed_138
Caption: infection (Fig. 1a and Supplementary 1). Pathway Analysis of upregulated genes showed AGE-RAGE and p5**3**  Supplementary Information 3
Genes (46): ACO2 API5 B4GALNT1 BCAS3 BNIP3L BOK CCDC85B CDC37L1 CHD1L CUL1 E2F5 EIF5B FAM216A FBXO11 FBXO36 G3BP2 GAPDH ILF3 ITGA8 KCNK1 KCNQ2 KPNB1 LIN7B LRCH4 LTN1 MBTD1 MCC MED30 MIPEP MMAB NOP14 NUDT19 OCIAD1 PPP6R3 PSMD14 RMND1 SPG11 SRM STK25 TMEM41A UFD1 UQCRB XTBD1 ZBTB4 ZKSCAN2 ZNF653

Column: 41598_2023_30892_MOESM3_ESM.xlsx-GSE5281-Unnamed_139
Caption: infection (Fig. 1a and Supplementary 1). Pathway Analysis of upregulated genes showed AGE-RAGE and p5**3**  Supplementary Information 3
Genes (43): ACTR2 ATXN3 B4GALNT1 BRIX1 CDKL1 CLPTM1L EIF4E EIF5A FBXO11 FBXO38 G3BP1 GSPT1 HMG20A HMGCS1 HPS5 IARS2 ITGB2 KAT6A LCP1 MIEN1 MORF4L2 NFE2L1 NTRK3 PCYT2 PPP1R12A PTPN2 PTPRD RBPMS RESF1 RFESD RIN3 SARAF SMARCAD1 SMYD5 SNAP23 SNAP25 SRSF1 TMEM11 TOR1AIP2 TRIM32 TRIM37 TRIM46 ZFP36

Column: 41598_2023_30892_MOESM3_ESM.xlsx-GSE5281-Unnamed_140
Caption: infection (Fig. 1a and Supplementary 1). Pathway Analysis of upregulated genes showed AGE-RAGE and p5**3**  Supplementary Information 3
Genes (48): AKAP8L ATRX B4GALNT1 CCDC25 CCDC34 CNBP CNTNAP2 DAB1 DDIAS DNAI7 EFCAB14 EIF3E EPHA2 ERP29 FAM114A2 FUNDC2 FUS HPS4 HSP90AB1 IGF2BP1 KMT2E LENG8 LRCH4 MADD MOB3B MOB4 MRPL9 NDUFA7 NEU1 NREP P4HB PGK1 PPP1R12B RFESD SLC25A3 SMIM14 SMIM15 SNN STAT5A THEM6 THUMPD3 U2AF2 UBALD1 UBQLN4 ZKSCAN5 ZNF419 ZNF566 ZUP1

Column: 41598_2023_30892_MOESM3_ESM.xlsx-GSE5281-Unnamed_141
Caption: infection (Fig. 1a and Supplementary 1). Pathway Analysis of upregulated genes showed AGE-RAGE and p5**3**  Supplementary Information 3
Genes (46): ABHD13 ADAM9 API5 ATRX BRI3BP CCNC CDC5L CERS6 CIITA CNPY3 CNTNAP5 DHPS EGR1 EIF4B EIF5A EPB41 FBXO36 HNRNPDL ICAM5 IRAG2 KHDRBS1 KPNA2 KRIT1 LAMP2 MATR3 MID1IP1 MOB3C NID1 NIT1 NRG2 ONECUT2 OSCP1 PDS5B PLTP PPWD1 PSD3 RMND1 SMAP2 SON SPATA2 TP53INP1 TRIM47 UNC79 ZKSCAN2 ZKSCAN4 ZNF417

Column: 41598_2023_30892_MOESM3_ESM.xlsx-GSE5281-Unnamed_142
Caption: infection (Fig. 1a and Supplementary 1). Pathway Analysis of upregulated genes showed AGE-RAGE and p5**3**  Supplementary Information 3
Genes (48): AAGAB AKAP8L ALK ANKRD28 ARL4C ARNT ARRB2 ATP6V1C1 CCDC102B CNN3 ECE1 ECE2 EGR2 EIF4E EIF5B FBXW2 GPX4 HACL1 HIP1R HNRNPAB IGF2BP2 LGALS1 MAP3K7 MPC2 MSRA NACA NDUFB3 NPTX1 NUDT5 ONECUT2 PAAF1 PIK3R1 PPIA RASAL2 RFXANK RNASEH2B RPF2 SMIM19 TRIM32 TRIM44 UBQLN1 UFD1 XBP1 ZBTB10 ZKSCAN1 ZNF207 ZNF319 ZNF416

Column: 41598_2023_30892_MOESM3_ESM.xlsx-GSE5281-Unnamed_143
Caption: infection (Fig. 1a and Supplementary 1). Pathway Analysis of upregulated genes showed AGE-RAGE and p5**3**  Supplementary Information 3
Genes (47): AAK1 ANKRD49 AP4M1 BAIAP2 BCAR3 CCAR2 CELF2 CFL1 DECR1 DNMT3A DRAM2 DSP E4F1 EIF4B ETFA FBXO34 GGPS1 GOT2 HNRNPA3 HPS4 HSPBP1 IP6K2 ISY1 KCNAB2 KPNA2 LRRC58 NDUFAF5 NHP2 POLR1H RBX1 RCBTB2 RPF1 RTF2 SEC14L1 SLC38A2 SLCO1C1 SP1 SPG21 SPR TBX3 TCTA TRIM24 TXNDC9 VPS13B VPS26C XBP1 ZBTB48

Column: 41598_2023_30892_MOESM3_ESM.xlsx-GSE5281-Unnamed_144
Caption: infection (Fig. 1a and Supplementary 1). Pathway Analysis of upregulated genes showed AGE-RAGE and p5**3**  Supplementary Information 3
Genes (47): ACLY AHSA1 ARL16 ARPC4 C1GALT1C1 CDKL3 CELF3 CNBP CNTNAP2 E2F5 EEF2 EIF1AD EIF3E ERF ETFB FBXO34 GOT1 HAUS5 HERPUD2 HLTF HNRNPAB ITGAV LRRC56 MAP2K2 MAX MDN1 MTFR1L NDUFA7 NGRN NOP14 NUMA1 PPM1H PPP6R3 RAD23B RPF1 SLC10A7 SLC25A15 SMARCA2 SMIM13 SNRPD1 SQSTM1 STK16 STK38 TRIM41 WIPI2 XBP1 ZNF414

Column: 41598_2023_30892_MOESM3_ESM.xlsx-GSE5281-Unnamed_145
Caption: infection (Fig. 1a and Supplementary 1). Pathway Analysis of upregulated genes showed AGE-RAGE and p5**3**  Supplementary Information 3
Genes (48): ACO2 ANKRD12 ANKRD40 BICD2 BRIX1 BRPF3 CELF4 CFAP184 CPQ DDIAS DMTF1 EIF3M EIF5A EPC1 ERI3 FKBPL GOLPH3L GPKOW HARS2 HIBADH HNRNPA3 HNRNPAB HPS5 IKZF1 KMT2E LRP8 LSM4 NIPSNAP1 NOP14 NOP16 NRG3 P4HB PATL1 PPP1R13L PPWD1 PTK2 SMC1A SMYD5 SNAP29 TFIP11 TLE3 TMEM248 TNFRSF10D UBC UBQLN4 UFD1 VPS13C ZNF688

Column: 41598_2023_30892_MOESM3_ESM.xlsx-GSE5281-Unnamed_146
Caption: infection (Fig. 1a and Supplementary 1). Pathway Analysis of upregulated genes showed AGE-RAGE and p5**3**  Supplementary Information 3
Genes (46): ACTR2 ACTR3 AIMP2 AP4M1 ARFGAP1 ARL16 ARNT BNIP3L CCNL1 CELF1 CNBP CTNS DPP9 EIF3F EIF3J EIF5B FUS HAUS2 HNRNPA0 IL1RAPL1 IL6ST INO80D MAP2K5 MAZ MED13L MOB4 MYO19 NACA NIT1 NUMA1 ODF2 PTBP3 PTEN PTK2 PTP4A1 RHOBTB3 RPS7 SLC38A2 SRD5A1 SRSF3 STK25 TMEM170A TSPAN5 TXNDC15 USP8 ZNRF3

Column: 41598_2023_30892_MOESM3_ESM.xlsx-GSE5281-Unnamed_147
Caption: infection (Fig. 1a and Supplementary 1). Pathway Analysis of upregulated genes showed AGE-RAGE and p5**3**  Supplementary Information 3
Genes (45): ACTB ACTR2 ARL2 ARPC3 ATP6V1G2 BCAS3 BICD2 BMP2K BOD1 BSN CELF4 COX10 CYP39A1 FBXO38 GADD45GIP1 GFPT1 HERPUD2 IARS1 ICAM1 KCNN3 KHK LRCH3 MAPKAPK5 MCOLN1 NACC1 NAGK NDUFAF3 NOTCH1 PATL1 PIK3CB PPP6R3 PTP4A1 PTP4A2 RPS6 SON SQSTM1 SUPT16H SYF2 TMBIM4 TP53INP1 TPM4 TRIM35 TXNL1 UBE2H UBFD1
